Paper: PMC6343345
Source: Rummagene, which extracts columns of genes from supplementary tables. Genes are given as human symbols even where the study used another organism, and not in the table's order.

Column: 12967_2019_1783_MOESM1_ESM.docx-0-ALL_Surface_Markers_1
Caption: cells from AL patients were incubated with specific antibodies (BD Biosciences, USA; Additional file **1**)  Additional file 1: Table S1. The Surface Markers Detected by Flow Cytometry. Table S2. The characteristics of all patients in the sections. Table S3. Concentrations of amino acid among ALL children in different risk level based on chromosomal detection. Table S4. Concentrations of amino acid among ALL children in different risk level based on fusion gene detection
Genes (5): CD2 CD4 CD5 CD7 CD8A

Column: 12967_2019_1783_MOESM1_ESM.docx-0-AML_Surface_Markers
Genes (6): ANPEP CD14 CD33 FCGR1A FUT4 KIT
